Paper: PMC3479211
Gene lists read by software from the paper's tables and supplementary files (Rummagene). Names were converted to human gene symbols, whatever the organism studied; row order is not kept.

Column: gks774.nxml--Gene
Caption: (Supplementary Figure S7). The cross-linked proteins that were identified by LC–MS/MS are listed in **Table 2**  List of proteins identified in complex with p32MRPS23MRPS30MRPL21MRPL46TRAP1
Genes (11): MRPS5 MRPS27 LONP1 MRPL4 TFB2M PHB1 MRPL12 MRPS10 LRPPRC ERAL1 HSPD1

Column: gks774.nxml--Unnamed_2
Caption: (Supplementary Figure S7). The cross-linked proteins that were identified by LC–MS/MS are listed in **Table 2**  List of proteins identified in complex with p32MRPS23MRPS30MRPL21MRPL46TRAP1
Genes (11): MRPS9 MRPS2 PHB2 MRPS28 HSPA9 TSFM MRPL44 TFAM PTCD3 CLPX MRPL18

Column: gks774.nxml--Unnamed_3
Caption: (Supplementary Figure S7). The cross-linked proteins that were identified by LC–MS/MS are listed in **Table 2**  List of proteins identified in complex with p32MRPS23MRPS30MRPL21MRPL46TRAP1
Genes (7): MRPL19 TUFM MRPS22 HSPA8 DAP3 MRPL45 MRPS7

Column: gks774.nxml--Unnamed_4
Caption: (Supplementary Figure S7). The cross-linked proteins that were identified by LC–MS/MS are listed in **Table 2**  List of proteins identified in complex with p32MRPS23MRPS30MRPL21MRPL46TRAP1
Genes (5): MRPL21 MRPS23 TRAP1 MRPS30 MRPL46
